Paper: PMC12002940
Gene lists read by software from the paper's tables and supplementary files (Rummagene). Names were converted to human gene symbols, whatever the organism studied; row order is not kept.

Column: mmc2.xlsx-SupplementaryFile2-ProductType
Genes (23): ADM5, AMBP, ARTN, ASGR1, BMP10, CCL20, CCL28, CXCL13, FLT3LG, FN1, FSTL3, GCG, HGF, JAG2, LOX, NRTN, PAMR1, PLG, POSTN, REG1A, RSPO1, ST6GAL1, THBS4
